Paper: PMC9426386
Gene lists read by software from the paper's tables and supplementary files (Rummagene). Names were converted to human gene symbols, whatever the organism studied; row order is not kept.

Column: HEP4-6-2310-s001.docx-0-Nearest_Gene
Caption: 6 , 7 ; descriptive information about variants and weights are provided in Table **S1**  Appendix S1 Supporting Information  Click here for additional data file
Genes (5): GATAD2A, GCKR, MBOAT7, PNPLA3, TM6SF2

Column: HEP4-6-2310-s001.docx-1-Nearest_Gene
Caption: 6 , 7 ; descriptive information about variants and weights are provided in Table **S1**  Appendix S1 Supporting Information  Click here for additional data file
Genes (7): GATAD2A, GCKR, PARVB, PNPLA3, SAMM50, YIPF1, ZNF512
